Paper: PMC1564145
Gene lists read by software from the paper's tables and supplementary files (Rummagene). Names were converted to human gene symbols, whatever the organism studied; row order is not kept.

Column: 1471-2164-7-180.nxml--Gene_ID
Caption: autosomal dominant condition DFNA27. The gene is mapped to the genomic interval 4q12 spanning 1**5**  List of candidates for various deafness loci**SLC37A3WNT2LAMA1KCNJ1TECTASLC37A2ITGA6SP3KCNJ4MTSOX10COL11A1DR1F3TUBB2SLC34A3NUMBFOSQK1PORCRYBB2SLC25A1TBX1
Genes (27): AASDH ADGRL3 ARL9 CENPC CEP135 CLOCK CRACD EPHA5 EXOC1 GNRHR IGFBP7 KDR NMU NOA1 PAICS PDCL2 POLR2B PPAT REST SPINK2 SRP72 STAP1 TMEM165 TMPRSS11D TMPRSS11E UGT2B17 YTHDC1

Column: 1471-2164-7-180.nxml--Genes_from_Cochlea
Genes (8): CEP135 KDR NMU POLR2B PPAT REST TMEM165 TMPRSS11D

Column: 1471-2164-7-180.nxml--Loci
Genes (7): LMX1A NLRP3 POU4F3 REST RIPOR2 SIX1 SLC17A8

Column: 1471-2164-7-180.nxml--Candidates
Genes (17): ATP1B1 DIAPH1 F5 FGF1 GFRA3 HAL IGF1 IK MYOC PCDH1 POU2F1 POU4F3 POU5F1 SLC19A2 SLC25A3 TMPRSS11D TNF

Column: 1471-2164-7-180.nxml--Candidates_1
Genes (22): COL11A1 CRYBB2 DR1 F3 FOS ITGA6 KCNJ1 KCNJ4 LAMA1 MCAT NUMB POR QKI SLC25A1 SLC34A3 SLC37A2 SLC37A3 SOX10 SP3 TBX1 TECTA WNT2
